Paper: PMC6025752
Source: Rummagene, which extracts columns of genes from supplementary tables. Genes are given as human symbols even where the study used another organism, and not in the table's order.

Column: NIHMS975267-supplement-5.xlsx-Sheet1-Unnamed_2
Caption: of genes that also showed the same expression dynamic changes for such enrichment analysis (**Table S4**)
Genes (412): SDK2, IGFBP2, ENPP2, FRMD4B, MAP1B, CEMIP2, GAP43, EHD1, ZNF521, LRRN3, NR2F1, MSI1, GADD45A, BRINP2, EYA2, CA8, B3GLCT, LIMCH1, QKI, RSPO3, ARHGAP21, ARL4A, DMRTA1, DPYSL2, FHOD3, ATXN7L3B, PJA2, PEG10, TERF2IP, RFX4, PTTG1IP, ACKR3, PLAGL1, MSI2, SLAIN1, ZBTB10, FYN, ZFPM2, KIF21A, MAPK4, NIN, LGR5, ZNF48, COL4A6, PKIA, LIPG, NR2E1, CHCHD2, TMEM43, IDS, XPR1, HSPA13, TP53INP1, TMTC2, ZNF423, ARRDC3, ITGB8, LRP12, VPS37B, GUCY1B1, EPM2AIP1, CORO2B, PTMS, FRMD4A, VSTM2L, NRIP1, WASF3, LRRN2, NRXN2, ZFAND3, NFASC, FAM222A, RPS27, ASAP2, SREK1, PRPF19, SLC22A23, ABTB3, NDRG4, CD37, SOX9, RTL5, FAM167A, ZEB2, TRIM44, TUSC3, TBC1D9, SLC35F1, MAB21L2, MFAP3, TPBG, PSD3, POMC, NOTCH1, CA2, KCTD12, PLXNA1, CNTFR, PCDH19, PLEKHA6, NOVA2, TCEAL1, KCTD6, GREB1, GREB1L, KAT6A, BAIAP2, PREX1, BTG2, ERBB4, CNR1, FLRT3, NCALD, ILDR2, CDH20, NDST4, ACVR2A, TMEM169, SCUBE1, NETO2, KIF1B, TRIM2, FAM204A, CTNNB1, HECTD2, L1CAM, ATP9A, HS6ST2, GPC3, FAM181B, TMCO1, MAP2, FJX1, PHC2, DHX9, MN1, GLI3, MAML3, ENC1, CELF2, CHD3, CCND1, KCTD15, GOLM1, KLHDC8B, RAPGEF2, DCLK2, ZMYND11, SDCBP, TEAD1, SOX6, FHL1, XYLT1, EPS8, CHD7, CD2BP2, CADPS, APCDD1, DIPK2A, SMYD2, DHFR, GSX1, FAM89A, PANX1, MTSS1, ROBO2, RAB14, SDK1, CORO1C, NKAIN4, EPHB3, BOC, ST6GALNAC5, ZBTB18, VASH1, ZFR, MID1, CDH4, CXCR4, NRP1, DENND1B, TRIM24, PCDH17, ANOS1, FZD1, TMEM222, EXOC6, WNT4, TSPAN7, DBX1, RND3, PRR5L, NPAS3, FBRS, CRB2, ABCC4, LZTFL1, RHOBTB2, ZNF703, ZEB1, BMPR1B, RUFY3, DLX2, SOX5, LIX1, FNDC3A, PTPRD, TSPAN11, EMID1, CCNG2, ZBTB16, RSPO1, ZFP36L1, BCLAF1, EXD3, RAB32, IFT57, LIFR, DAAM1, FOXK1, SPSB4, GFRA1, FGFBP3, TNFRSF19, TP53BP1, NEO1, TRIB2, ZFHX3, BTG3, DLX1, NAB1, LRP2, ANKRD6, ZIC4, RGS20, ZNF536, MEGF9, CDH11, TENM3, SPAG9, ABAT, TSPAN13, ADGRV1, TSPAN5, SNN, WSCD1, PTPRS, EPHB1, MECOM, FUT8, LAMA1, LRP3, PPP1R14C, NTRK2, CUEDC1, FZD3, ING4, GBX2, C1orf198, MAP1A, LMO2, BAALC, TEX261, INTU, FAT3, PON2, EPHA4, PIK3R3, TMEM164, CDH2, CDH23, XPA, JAG1, AKAP6, OLFM3, NRG1, CSRNP3, GALNT10, SLC2A8, CDH7, NECAB2, SACS, NOVA1, CGGBP1, MLLT1, HMGCS1, IRX1, PDE4D, CCDC85C, DTX4, SVIP, EZH2, MXRA7, NSD2, CALM2, RCN1, LHFPL6, CDK6, NEK6, FAT4, RHOU, PHTF1, MOK, TLE1, KLHL25, VXN, PTPRM, AKT3, CTNNA2, WNT3, CXXC4, ADGRL2, BPNT2, HIPK2, VANGL2, AMOTL1, PTPRA, TOM1L2, PRTG, GALNT2, MAPK10, SSX2IP, PUF60, EXTL2, ZIC1, PAX6, NTN1, MAPRE3, CCDC92, FAM107B, NAV1, CTNND2, AMOT, SRRM4, NUAK2, TENM4, NR2F2, ZIC5, SEMA5B, ZNRF3, DPYSL4, FNIP2, GLIS3, NECTIN3, TLE4, EFR3B, FEZF2, MEIS1, PLEKHG1, CSPG5, SHC3, USP11, PAM, GAS1, F2R, CADM1, WNT7A, MEIS2, NHSL1, SLC8A1, FMN2, VEPH1, MEX3B, ZSWIM6, SLIT2, DLK1, ZNF618, TCIM, FUT9, SIPA1L2, TMEM178A, NRN1, PNMA1, EPHA7, NELL2, NEDD9, PLXNA2, STOX2, LSAMP, ZNF436, SORBS2, CSTPP1, TMEM170B, SCG2, RFX3, CACNG4, SP8, EBF2, PI15, SPATA13, CYP26C1, LEF1, FAM107A, MEIS3, NDFIP1, SETBP1, S1PR1, RFK, EFCC1, TCF12, GREM2, APBA2, UBE2E3, ZC3H12C, FBXL14, RHBDD2, MSANTD4, HSPH1, EVL, LGALS3BP, SYBU, SYT11

Column: NIHMS975267-supplement-5.xlsx-Sheet1-Unnamed_3
Caption: of genes that also showed the same expression dynamic changes for such enrichment analysis (**Table S4**)
Genes (16): ALDH1A1, FZD6, ANXA1, ABLIM1, DKK2, COL5A1, TPD52L1, SNAI2, IGFBP7, IGFBP3, COL1A2, TRPM3, FBN2, GPC6, ANGPT1, GASK1B

Column: NIHMS975267-supplement-5.xlsx-Sheet1-Unnamed_4
Caption: of genes that also showed the same expression dynamic changes for such enrichment analysis (**Table S4**)
Genes (8): TMEFF2, MOXD1, COL11A1, DCBLD2, SEMA3C, CDH6, RDH10, MMRN1
